Paper: PMC12638884
Source: Rummagene, which extracts columns of genes from supplementary tables. Genes are given as human symbols even where the study used another organism, and not in the table's order.

Column: 41598_2025_Article_25114.nxml-Table_1-Genes
Genes (6): ASF1B, CDT1, E2F1, PKMYT1, RMI2, TK1

Column: 41598_2025_25114_MOESM1_ESM.pdf-5-Unnamed_0
Genes (19): AR, ASF1B, CDT1, E2F1, E2F3, E2F4, FOS, FOXA1, HES1, LEF1, NFATC1, NR4A1, PKMYT1, RMI2, SP3, STAT6, THRB, TK1, TP53
